Gene lists read by software from the paper's tables and supplementary files (Rummagene). Names were converted to human gene symbols, whatever the organism studied; row order is not kept.

Genes (60): MUC15, TNFAIP6, SLPI, ERLEC1, IMPACT, MTPN, LIPM, SUMO1, GORASP2, GPR87, SAP18, SPRR2E, ADIPOR2, PLAGL2, LCE3D, DBI, PEBP1, RDH12, GALNT1, PI3, CFL1, CNN2, S100A11, NCOR2, KRTDAP, MYG1, AADACL2, ANKRD22, LIPK, ELOVL4, GJB6, AQP9, MRFAP1, LIPN, SH3BP4, NUDC, NUCKS1, SGMS2, NFE2L3, DAZAP2, PPARA, CNBP, SH3BGRL3, NLRP10, ARMC10, ADIPOR1, LITAF, SPRR1B, ZNF592, VSIG8, RHBDL2, BPIFC, EI24, CDKN1A, PDLIM1, UBE2L3, YIF1A, ARPC5, CNPY2, TBC1D16
Column: ijms-24-17333.nxml--Gene
Caption: 30 upregulated and downregulated DEGs by the C. takesimana callus extract are demonstrated in **Table 1**  The top 30 upregulated and downregulated DEGs. FDR, false discovery rate; and FC, fold change. The functions of the genes were described with reference to http://www.ncbi.nlm.nih.gov/gene (accessed on 21 November 2023)UpregulatedARMC10ADIPOR1VSIG8AQP9LIPKLIPMGPR87LIPNGALNT1SLPIBPIFCYIF1AERLEC1CNPY2RHBDL2EI24GJB6SGMS2NFE2L3PI3KRTDAPANKRD22AADACL2RDH12NLRP10GORASP2ADIPOR2MUC15ELOVL4TNFAIP6DownregulatedDAZAP2NCOR2CNBPPDLIM1PEBP1UBE2L3S100A11CFL1NUDCSPRR1BSH3BGRL3NUCKS1LITAFMRFAP1SAP18LCE3DMTPNSPRR2ESUMO1ARPC5DBISH3BP4IMPACTPPARACNN2MYG1ZNF592CDKN1ATBC1D16PLAGL2

Paper: PMC10743976
